Paper: PMC10512195
Source: Rummagene, which extracts columns of genes from supplementary tables. Genes are given as human symbols even where the study used another organism, and not in the table's order.

Column: Supplementary_Data.xlsx-Sheet1-Table_SI_Detailed_list_of_all_73_genes_assessed_by_Next-Generation_Sequencing
Caption: PIK3CA, TP53, APC, CTNNB1, HER2, MLH1, MSH2, MSH6, and PMS2, alongside other genes (see **Table SI**)  Detailed list of all 73 genes assessed by Next-Generation Sequencing
Genes (73): PIK3CA, BRCA2, GNAS, MSH6, RAD51C, TSC1, IDH1, BRIP1, MLH1, CDKN2A, GNA11, KIT, RET, RAD51D, SMO, ERBB2, BRAF, CD74, PDGFRA, VHL, FGFR2, AR, HRAS, ESR1, MAP2K1, PDCD1LG2, CYP2D6, RAF1, DDR2, TP53, PTEN, CTNNB1, ATM, FBXW7, CDK4, BCL2L11, ALK, RB1, GNAQ, EZR, CHEK2, CRKL, BRCA1, FGFR1, DPYD, MSH2, FLT3, NF1, TERT, MTOR, MET, CCND1, SMARCA4, CDK6, MAP2K2, FGFR3, EGFR, AKT1, TSC2, PMS2, STK11, APC, JAK2, UGT1A1, IDH2, PALB2, CD274, KRAS, EPCAM, NRAS, NTRK1, PTCH1, ROS1
